Paper: PMC10102600
Gene lists read by software from the paper's tables and supplementary files (Rummagene). Names were converted to human gene symbols, whatever the organism studied; row order is not kept.

Column: DataSheet1.docx-0-Gene_name
Caption: Click here for additional data file
Genes (39): SLC22A15 IFI27 IL1R2 CD8B ECHDC3 HK2 CYP1B1 ANKRD22 TCN1 GPR18 BPI CD3G HIP1 STK3 CD8A NRG1 SIPA1L2 FOLR3 MCEMP1 IFIT3 MMP9 KLRB1 THBS1 SIAH2 RSAD2 OLFM4 G6PD SYTL2 GZMA ASGR2 FKBP5 DSC2 CEACAM6 LHFPL2 TPST1 CAMP PROS1 GZMK ITGA2B

Column: DataSheet1.docx-0-Ensembl_ID
Caption: Click here for additional data file
Genes (38): CEACAM6 SYTL2 SIPA1L2 ASGR2 MCEMP1 TPST1 OLFM4 G6PD GPR18 KLRB1 CD8B TCN1 RSAD2 LHFPL2 IL1R2 ITGA2B HK2 ECHDC3 IFIT3 MMP9 CD8A DSC2 THBS1 PROS1 ANKRD22 SIAH2 FOLR3 SLC22A15 BPI CAMP CD3G GZMA NRG1 HIP1 STK3 CYP1B1 FKBP5 GZMK

Column: fgene-14-1004457.nxml--MNC; fgene-14-1004457.nxml--Degree
Caption: selected in Figure 6A. The detailed descriptions of the hub genes were listed in **Table 4**  The detailed information and descriptions of hub genesENSG00000177575ENSG00000118520ENSG00000090376ENSG00000163221ENSG00000257017ENSG00000008438ENSG00000124469ENSG00000005381ENSG00000148346ENSG00000285318
Genes (20): HP IL1R2 IFIT3 MPO LCN2 OLFM4 CEACAM8 PGLYRP1 ARG1 CD163 MMP9 IRAK3 RSAD2 CAMP CD8A S100A12 GZMA THBS1 DEFA4 CEACAM6

Column: fgene-14-1004457.nxml--MCC
Genes (20): PGLYRP1 HP CEACAM8 IRAK3 MCEMP1 CD8A THBS1 GZMA OLFM4 BPI CEACAM6 S100A12 MPO MMP9 LCN2 IL1R2 ARG1 CD163 CAMP DEFA4

Column: fgene-14-1004457.nxml--DMNC
Genes (20): BPI LCN2 MPO ARG1 CAMP PGLYRP1 IRAK3 CD163 GZMK HP ITGA2B IFI27 TCN1 DEFA4 GZMA OLFM4 CEACAM8 CD3G KLRB1 S100A12

Column: fgene-14-1004457.nxml--Closeness
Genes (20): MMP9 CD163 CEACAM8 MPO ARG1 THBS1 LCN2 CEACAM6 HP IRAK3 PGLYRP1 CD8A S100A12 GZMA OLFM4 IFIT3 IL1R2 MCEMP1 CAMP DEFA4

Column: fgene-14-1004457.nxml--Betweenness
Genes (20): CEACAM8 MMP9 HP ITGA2B S100A12 PGLYRP1 IFIT3 MCEMP1 LCN2 HK2 DEFA4 IL1R2 CD8A CD163 IRAK3 FKBP5 THBS1 ARG1 MPO ECHDC3

Column: fgene-14-1004457.nxml--Gene_name
Genes (10): CEACAM8 IRAK3 PGLYRP1 LCN2 MPO HP CD163 ARG1 DEFA4 S100A12

Column: fgene-14-1004457.nxml--Ensembl_id
Genes (9): S100A12 IRAK3 CEACAM8 HP ARG1 LCN2 CD163 MPO PGLYRP1
